Paper: PMC8560742
Source: Rummagene, which extracts columns of genes from supplementary tables. Genes are given as human symbols even where the study used another organism, and not in the table's order.

Column: fonc-11-769163.nxml--Gene_symbol
Caption: were highlighted by crossing the GSE52130 data set and the metabolite genes network ( **Table 5**)  The key targets identified by integration analysis of metabolomic and transcriptomic dataCERS6SPTLC3SLC1A4PIGQPIGSPAFAH1B3DNPEPALDH4A1GFPT2OPLAHGLUD1BCAT2PTGS1PTGS2FADS1AKR1B1CTDSP1CLYBLCRAT
Genes (19): CERS6 PTGS1 PAFAH1B3 GFPT2 ALDH4A1 CRAT FADS1 BCAT2 PIGQ CLYBL SPTLC3 OPLAH CTDSP1 SLC1A4 AKR1B1 PIGS PTGS2 DNPEP GLUD1
